Source: Rummagene, which extracts columns of genes from supplementary tables. Genes are given as human symbols even where the study used another organism, and not in the table's order.

Genes (1221): RPAP1 ACTR1A DNAAF5 FN1 MDH1 CROCC HEATR5B QDPR APEX1 ATP6V1H DYNC2I2 RNF123 TNS3 TUBB4B ANXA8 MYO6 ARFIP1 NT5E YBX3 ARFGEF3 FRYL SHPK AHCY CFAP251 ARHGDIA DDAH1 AIMP2 BTF3L4 OAS1 EHD4 EIF2B2 COPB2 NAP1L4 PGP CSRP1 CLTA RHPN2 NUP205 RTRAF DNAH10 OARD1 DYNLT1 GSTM3 XPNPEP1 HSPA1A HSPA8 UBA6 P4HB TTC27 PAFAH1B2 TBCB SNTB1 UGDH PCYT2 ARAP1 RPN1 BROX CBS PLAA BAG3 MVD PPIC AP1B1 RIPK1 S100A16 ATP6V1B2 PRR15 COBL PRPS1L1 GBE1 PGM2 ARPC1B APOA1 PYGL ADSS2 G6PD TXLNA APPL1 COPB1 AKAP13 USP14 PHKG1 ZZEF1 FGB EPCAM RARS1 CSN1S1 PSMD4 IFT22 ACSS3 PSPH DDX1 PSMB8 PTPA TNFAIP8 TRADD GNPDA1 CFAP65 RPL3 IFT57 GSS HECTD1 HSP90AA1 SEC14L3 KRT18 MTPN GON7 RPL13 UMPS GMFG EGLN1 ANXA1 ATP5F1A PKN1 FLNA SORT1 GRHPR LRBA RAB4B ARHGEF2 CAMK2G LZIC DAD1 DNPEP WDR6 DOCK7 TPPP3 EIF3B RAP1B PTGR2 NUP214 CDA EML4 ELMO3 MAT2B VPS50 ARHGEF1 PICALM SYNE2 PTK2 ARFGEF1 ESD DMXL2 S100A2 PSMC4 AARS1 HINT1 RBM3 PSMB6 PGLS TPPP H2BC9 PAK2 LRRC15 PPP6R1 CDC42BPG ACLY RPS13 DNAH5 RTL8C GMDS CDH1 SH3BGRL TMX1 NME1 PSMD6 MTOR LMNA GDI1 PSMD3 PDCD6 HYI MAOA GAPVD1 TXNDC17 DENND4C PFDN6 DNAJC13 SARNP AP3D1 OVGP1 SNCG NBEAL1 NMT1 PRKAR1A EPB41L2 HIP1 TKFC LSM5 MAP2K1 IFT88 RARRES1 ITGA6 MRTFB MOCS2 AGO1 SGTA TRMT112 CCT8 NSUN2 BPNT1 GNPNAT1 RABL6 HECTD3 PURA PYCR3 USP4 UBC BIRC6 FIS1 ARRB1 SKIC2 PRRC2A PSMB2 RANBP2 ASCC3 MYO5B MINK1 HID1 C2 FYCO1 PSMD5 PHPT1 NRDC PFDN5 PPIP5K1 UPK3BL2 TRIM28 RALGAPB IQGAP1 SH3GLB2 CAMSAP3 PSMF1 PMVK RPL35 CNDP2 IFT20 SKIC8 SCGN COG3 FLNB DNAH11 RNPEP GSR EEF1AKMT1 SCRN1 RBBP9 CA1 IAH1 DNM2 RPL23 RNF31 CDC37 CCS SCRN3 DNAL1 ARL3 DYNC1H1 STRAP GLRX3 MVP ATP6V1A TTC21A MAGED2 ROPN1L MYH11 MACF1 PAFAH1B3 MYH10 SMC4 PLPBP TBCA FGG EIF3K ANXA5 DOCK1 AP3S2 ARHGAP1 ALDH1A1 PEPD EEF1E1 ACYP1 NAXD PGM3 LAGE3 STAU1 RPN2 DHX29 CAPN1 IDH1 CDKL3 MARS1 ARHGAP18 PDE5A PTRHD1 SSB TSTD1 TFRC ROCK2 VBP1 DCTN4 UFM1 PYGB MYO1C CP USP9X AACS EEF1D COPA RANBP1 EEA1 WIPF2 HNMT SUGT1 NDRG2 HEBP1 ATIC DIS3L2 CARMIL1 EEF1A1 CTTN CAPZA1 PGR SEC24C COL14A1 XPOT DENR TSLIG3B VCPIP1 LANCL1 ACOT11 THYN1 GCA GART RABGGTA PSMB10 HDAC6 GNL1 GALK1 OSGEP PRDX5 TF NGLY1 LRRC59 GAPDH HERC2 TTLL12 PNP FBXO7 DCTN2 MVK PEA15 SKIC3 GNAI2 ALDH9A1 UPF1 GLOD4 NAGK PSMA1 TGM2 GAK MYG1 DUSP23 GALM FKBP1A GOLGA4 ATP6V1F CLU GCHFR GMPPB NAA50 FTH1 PSMG1 DCPS CLIC6 TPI1 GGACT NXN SRPRB DPYSL5 LYPLAL1 RPLP1 PFN1 SRF NIBAN2 SYNGR2 WDR81 ASPSCR1 CCAR2 ATOX1 EIF2A NIT1 AP2B1 LTF PTPN13 GLRX GPI HMGCS1 MUC1 GSK3B ANXA3 ENO1 GATD1 TWF1 CLUH SRP72 APIP PRRC2B LLGL1 TIPE1 SEC16A LHPP PDLIM4 AOX1 RPS20 MYH9 RSPH1 NAA10 SRA1 NASP STARD5 CCT4 IPO4 TRIP11 FTL SEC61B TPD52 EIF2B5 RRBP1 CUTA CSN3 ARL6 MOB1A COPS7B EIF1 CDC42 IFT122 ATP6V1E1 CRK TTC9C CFAP43 MPI LGALS1 PSMG3 LARS1 DNAH7 AP2A2 AS3MT SETD3 MTAP DDAH2 ALDH7A1 ACTBL2 VCP CAPRIN1 SUB1 WDR1 DIP2B SSH3 RAB5A RPA3 ARHGAP35 WNK1 IDI1 FABP5 CAST EIF3H MARF1 ACO1 NEK1 MYO9B EPS8L2 DCTN1 TBCE ADK PLEKHD1 SRP68 STAT2 CMPK1 FXR2 LRRFIP1 DOCK9 EML2 CRYL1 HMBS TRIM25 NT5C3A UBE2O PLCG1 FGF1 PIH1D1 CLEC3B TARS1 IPO13 HOOK3 LRRC47 QTRT1 LGALS7B APOA4 TP53I3 HDDC3 ALDH1A2 SIRT5 CALR PSMD2 TPD52L1 EIF3F PSMD8 VASP ASMTL COMT IARS1 RAB2A PLCB3 ARPC5 TTC21B CD2AP DST SAE1 ARMC6 GGPS1 CCT6A YBX1 ISYNA1 PPIB USP47 NUCLEOLIN KRT19 CARHSP1 GC RPL27A MAP1A S100A11 SEC24D EIF4G1 RPLP2 PRKCSH AMDHD2 DOCK5 DHDH TPR ENOPH1 LLGL2 PPP1R7 CSTB PDXP HPRT1 UBE4B ESRP2 FGA LSM3 TPP2 TPRG1L DYNLL1 RAD23B OLA1 TPRKB EFL1 SQSTM1 STARD10 DNAH12 ACAT2 PXN USP8 GCN1 CD9 MAPK13 DPCD HSPB1 RAPGEF4 CFAP52 NF1 PPP6C TOLLIP YAP1 RABAC1 KIF5B PGM1 MOV10 LASP1 VPS35 GBF1 RAB3GAP2 DCDC2 PITPNA EIF3J TPD52L2 GPX1 EIF3E RSPH9 GPX2 HPX SEPTIN8 ITPA NANS FBXW9 KRT10 NUDT5 MPST TBC1D9B PSMD7 SELENOH CKAP4 CFAP54 NARS1 DERA CFAP46 RPS7 SLC44A4 CEP41 PRKAR2A HARS2 GRIPAP1 COG1 VTA1 STIP1 AAK1 DRC5 PDCD5 RAB1A MFGE8 CCT3 DYNLT2B EIPR1 A1BG CAND1 PPP1R21 PDCD6IP CA8 DNAH9 SELENBP1 GFUS PTBP1 PGK1 SEPTIN5 PDE3A TBCD DNAAF3 UBL4A PAK4 SRP19 RAB7A NFKBIE CHN1 PGRMC1 ADSL LDHA NIT2 HDHD2 SBDS SEPTIN11 CSN2 EML3 PHGDH QARS1 NAPRT CC2D1A AK2 NOXA1 RAB10 DDX31 ANXA4 HIF1AN PIN4 PLS3 MAP4 RPLP0 PFAS MTHFD1 PTPN6 CBR1 ACE TUBB6 GPD1L HBB BOLA2B GGA1 SPR HSPG2 PRDX6 RPTOR UCHL3 MAP1S RANGAP1 MAN2C1 ACY1 BLOC1S2 VPS13C YKT6 CDC42EP4 SCIN GAMT IFT172 ENY2 RBM4 MON2 UBXN6 SYPL1 ZC2HC1A EDC4 TPMT PCMT1 PFDN2 PKN3 MAPRE3 PCBP1 ARHGEF10L TBC1D15 ABHD14B CTH SPAG9 FAHD2A CA2 TMOD3 SSR4 USP10 ACBD7 PLEC PSMD1 ARCN1 INF2 GMPR2 CRYAB EIF5B AGR2 DHRS11 DIP2A GSTA1 HERC1 UBR2 MTFR1 AKR1A1 NUP88 ROCK1 HECTD4 MROH1 HSD17B10 LRRC40 PPP3CA USP19 WDFY4 RNF7 ESRP1 SPAG6 THOP1 ITIH2 VAMP2 CLDN3 OSBP DPYSL3 GLO1 ANXA7 PDIA4 FASN OPLAH IQGAP2 MYH14 IPO5 FKBP4 SOWAHA NSFL1C RPL6 RPS27A AIP GNA14 ARHGAP17 RNF213 KIF2A PTMA LTA4H ZNRF2 ACSL1 USP15 TOMM34 CAPNS1 NEK9 UBA2 SEC23IP KIF13B DSC1 GARS1 PPP1R2 SEPTIN2 METAP2 KIF6 OPTN DNAAF9 HYOU1 HTT SNX5 HIKESHI CORO1A RNH1 EXOC4 BAG6 DGKI SRSF2 PURB CELSR2 HECW1 CAD PSME2 NUDT12 FLII PANK4 TUBB SHANK2 GORASP2 USO1 HRNR BCAM MIF MDH2 DNAJA4 WDFY3 PDLIM2 HSP90B1 FBP1 YARS1 TTC38 AZGP1 PPP2R5E EIF3C ARHGEF18 BBS1 HSPA5 COG4 SNAPIN IQCE SBF2 NUDT16 KARS1 RTCB CUL3 PPCS MTR SEC24B CLIP1 CFAP298 DPP9 HBS1L PYM1 RAB28 CCT2 CLASP2 DHX9 TRAPPC8 AK1 DPYS CAPS SNX2 NFKB2 ANXA6 CARS1 LZTFL1 DARS1 MOCS3 WDR7 SH3GLB1 GUCY1A1 PSMD9 AGRN DNAAF10 EIF3A NUBP2 NBEAL2 UFC1 EIF2B4 KIFAP3 ACP1 BLVRB NHSL3 RAB11B COG7 RUVBL2 AGL EIF3D CPPED1 NMRAL1 USP7 EPHX2 VPS51 ATP2A2 PPA1 TNPO2 COL12A1 ASL DIAPH1 RPL9 B2M PREP AKR7L DNAAF2 ARFGEF2 ELP2 PDLIM1 TOM1 RPL13A FARSB CLTC APEH VAMP3 CDC42BPA KIF21A TALDO1 COPZ1 RPL14 ARHGEF7 AHSA1 PKM VPS26A SDCBP EPN1 SPA17 ANK2 COPE AKAP12 PSMD13 GIGYF2 CAP1 ARMC3 KLC4 COMMD9 UFD1 PTGR1 CAB39L CAPG PACSIN2 MAP3K6 PPME1 GANAB UAP1L1 SLC34A2 DCPH1 SEC22B SPAG1 EIF6 TUBA8 WNK2 UBE2D3 PSMB1 THADA CRKL FAM120A TOM1L1 EIF2AK2 ATG7 CELSR1 GRB2 SMUG1 DNAH3 WDR77 EIF2AK4 TWF2 CRYZ CACYBP PLIN4 CETN1 RPS18 FLNC DOP1B RPS27L FAM114A1 DPYSL2 PPP4C FERMT2 SH3GL1 BDH2 CSE1L COL18A1 AP2A1 PSAT1 TFG STAT1 PGD CASP5 HSPA4 GSN ATXN10 TRIM21 RPS4X UBR1 EPM2AIP1 CAPN2 SNAP23 RPS23 PAXX RAF1 ADI1 PPIA CAPSL FDPS HARS1 IFT140 IFT25 CFAP300 TELO2 SNX33 DYNLT3 PCBD2 GOT1 RSPH4A CD109 KLC3 BGN SYAP1 ECPAS PLS1 ALDH3A1 NBEA DCD CPD ZDHHC6 SPARCL1 CDK5 ABCG1 TANC1 NAP1L1 PDE4DIP COPS3 APPL2 DYNC1LI1 PSMB4 PEBP1 AHNAK COPS7A KRT5 LRRC23 ACTB DPP3 CRPPA PRMT1 PHB2 PMM2 DNAH2 CPNE1 PIGO CORO1B ARHGAP27 XRN1 HDLBP UNC45A AHSG QNG1 STUB1 EIF4B NADSYN1 SCN2A PPP2R5D PKN2 LGALS3 CAPZA2 KCNA4 MYL6 METTL26 TCP1 TTC12 DBNL TXN GIT2 EXOC1 KIFBP TLN1 ABRACL NTPCR HDGF MCTS1 FARSA CMBL MAP4K4 SAA1 DNAH1 PDCD4 RAC1 VPS25 GPHN ARL2BP PTPN23 HK1 VAT1 AK7 DBI AAMDC PAEP FAT2 GNAI3 CNOT7 SORBS2 LARP1 DNM1L TRIOBP PRKAR2B UTRN ALB CDV3 FAH EEF1B2 CLIC1 SPP1 SERPINB5 SEC31A FUOM TPM4 RO60 EXOC3 AP3B1 PDIA6 PSMB7 PPID PSMC5 HSPA6 SCRN2 PHYHD1 ELP1 TSC22D4 VARS1 NUMA1 TAGLN2 SPEG S100A13 UBR3 CPNE3 CHI3L1 PPP2R2A TP53RK WDR54 YWHAH CCT5 PSME1 ALDOA WDR35 HSPA2 CFAP70 PARK7 TSG101 DCTN3 PSMB5 PSMB9 MARCKSL1 TTR IGF2R STXBP2 SH3BP1 DSP FAM114A2 EPRS1 LGALSL ANAPC1 SART3 BLMH ANKFY1 NR2C2AP SARS1 ARPIN ACACA LDHB PRDX2 C4A ARPC2 RABL2B DNAJA2 MAP1B ALAD BBS9 RIGI LCP1 TLN2 EIF2B1 SORD VCL ASRGL1 CDC37L1 GOLGA2 TRIM47 ATP6V1G1 TUBA1A CYFIP1 TARS3 YWHAQ RICTOR APRT TRANK1 OSCP1 PNPO BLVRA OTUB1 UBE3A EIF2S1 LAP3 SPTBN1 CUL7 SERPINC1 IGBP1 NPM3 CNRIP1 CASP7 C3 HYDIN SYNE1 ARHGEF16 PCM1 GIT1 SPATA18 PFDN1 COPG1 ATXN3 PLTP TUBA1B PDLIM5 LYPLA1 NIF3L1 PFDN4 RBKS SEPTIN9 TKT RELCH SPAG17 PRPSAP2 PDXK ISOC1 PDXDC1
Column: 12864_2024_10510_MOESM2_ESM.xlsx-List_of_proteins_identified-Unnamed_3

Genes (148): UBE2D3 DYNC1H1 EPRS1 BCAM BLVRA USP14 TMX1 SEPTIN9 RSPH9 TKFC EIF2B5 FARSA DDX31 GIT1 RAC1 TTC21A RPLP0 SEPTIN11 PRMT1 ACOT11 NUCLEOLIN COG3 GOT1 RANBP2 CARMIL1 ANXA8 SERPINB5 TKT RNH1 GART MPI MFGE8 OVGP1 ASMTL GPD1L VAT1 PTPN13 ARPC2 ADSS2 PHGDH UAP1L1 GLRX3 KLC3 TALDO1 RPS20 ATP6V1A HSPA6 PGD ACTBL2 CCAR2 ANXA3 TXN HECTD1 PTPN23 AHCY WDR77 TPD52L2 ALDH7A1 ANXA5 RPL3 KARS1 CPPED1 COMMD9 ITIH2 MOCS3 PURB GC KIF21A GNPNAT1 SEC24C WDR1 CLUH LZTFL1 PREP G6PD RANBP1 ALDOA YARS1 EXOC4 SUGT1 DNAJA2 CA2 CRYAB RARRES1 GSR GOLGA4 PSME1 VPS26A PGM1 CBR1 CACYBP KIF5B PSMB2 ATP6V1F RSPH1 PDLIM5 MTAP MUC1 SGTA SPATA18 PDXDC1 IFT122 ENO1 PAK2 CNDP2 SPEG CMBL EEF1E1 COG1 AHNAK MYO6 YBX3 CLIC1 CORO1A QNG1 PGK1 ACAT2 EML2 CDC37 FASN GAMT PRDX6 TTLL12 HINT1 SELENBP1 MAP1B ROPN1L TP53RK DYNC1LI1 KIF13B RABL2B PSMD3 FAM120A ACO1 ISYNA1 ANXA4 DPCD EDC4 CTH RAB1A PLCB3 AARS1 RTCB DCTN1 DBI YBX1 FAM114A1 PKM
Column: 12864_2024_10510_MOESM3_ESM.xlsx-List_after_global_ANOVA-Unnamed_3

Genes (155): ALDH7A1 HECTD1 LZTFL1 EDC4 AHCY CDC37 CLIC1 CNDP2 CCAR2 RARRES1 ACAT2 SERPINB5 GOLGA4 QNG1 CRYAB ADSS2 NUCLEOLIN GIT1 MUC1 USP14 PTPN13 PRDX6 AHNAK RPS4X MPI EIF2B5 DPCD COG3 RIDA SEPTIN11 PTPN23 SPATA18 FASN EPRS1 RPLP0 ASMTL HSPA6 PAK2 PHGDH CA2 ISYNA1 SUGT1 ANXA4 ACOT11 OVGP1 ACO1 GC PSMB2 DCTN1 YBX1 RSPH1 WDR77 RSPH9 SELENBP1 MOCS3 CORO1A HINT1 PDXDC1 SEC24C EEF1E1 KLC3 TMX1 YARS1 FARSA PDLIM5 TUBA1C CMBL CLUH RANBP1 KIF13B CTH MAP1B ANXA5 CARMIL1 KIF21A TTC21A RPL3 GSTM1 DBI RABL2B PGK1 MFGE8 WDR1 MTAP EXOC4 IFT122 TP53RK RAB1A TKT COG1 BLVRA DYNC1LI1 UAP1L1 ARPC2 ROPN1L YBX3 EML2 ENO1 PRMT1 PSME1 RPS20 PSMD3 CPPED1 ANXA8 TXN ANXA3 GAMT CACYBP DYNC1H1 SPEG PREP AARS1 MYO6 RANBP2 TPD52L2 SGTA DDX31 UBE2D3 PLCB3 VAT1 RNH1 TALDO1 DNAJA2 TKFC GART TTLL12 FAM120A COMMD9 VPS26A ATP6V1F GPD1L MMP16 GSR TUBA1B PURB PYCARD ITIH2 FAM114A1 ACTBL2 GLRX3 CBR1 PGD GNPNAT1 PKM RTCB BCAM RAC1 KIF5B SEPTIN9 G6PD PGM1 KARS1 ALDOA GOT1 ATP6V1A
Column: 12864_2024_10510_MOESM3_ESM.xlsx-List_after_global_ANOVA-Unnamed_4

Genes (13): IDH1 DHX29 PLS3 PTGR2 IGF2R RELCH PLCB3 DCPH1 RTCB DNAAF5 TRIM47 GOLGA4 SARNP
Column: 12864_2024_10510_MOESM4_ESM.xlsx-UF0_vs_UF50-Unnamed_3

Genes (21): SMS PLCB3 TRIM47 DCTN1 RELCH QNG1 GOLGA4 ARHGAP1 LGALS1 DNAAF5 DHX29 PLS3 DCPH1 FGA CUL7 IDH1 RTCB IGF2R PTGR2 SARNP HDAC6
Column: 12864_2024_10510_MOESM4_ESM.xlsx-UF0_vs_UF50-Unnamed_4

Genes (42): UBE2O FIS1 EIF2B5 IARS1 CCAR2 FLII HDLBP RABL6 LLGL2 NADSYN1 SRP19 EXOC4 SPAG1 ARPC2 DHX29 GSTM3 ATOX1 SEC24C APIP CYFIP1 USP4 ATP6V1F PAXX UPF1 MOV10 RBBP9 ARFGEF2 RAB3GAP2 CUL3 GPX1 RANBP1 SHPK FAM120A GAPDH CLUH IPO4 RAB7A SORD YWHAQ PDIA4 CLEC3B AP2B1
Column: 12864_2024_10510_MOESM4_ESM.xlsx-OF0_vs_OF50-Unnamed_3

Genes (62): RAB3GAP2 PFKM SHPK UBA6 IFT140 GSTM3 NADSYN1 ELP1 GPX1 HSPA8 SEC24C GOLGA3 STXBP2 ATP6V1F RAB7A IARS1 EIF2B5 PDIA4 DHX29 CLEC3B UBE2O SPAG1 UPF1 GAPDH CYFIP1 SORD IFT122 AGL FAM120A ARF4 ACYP2 TMX1 SKIC3 RANBP1 ARPC2 MOV10 CUL3 PAXX IPO4 MYO6 AKR7A2 RABL6 FLII FIS1 APIP NAP1L1 CLUH OPLAH SRP19 ARFGEF2 RBBP9 CCAR2 AP2B1 CHI3L1 USP4 SKIC2 STK11 EXOC4 LLGL2 YWHAQ HDLBP ATOX1
Column: 12864_2024_10510_MOESM4_ESM.xlsx-OF0_vs_OF50-Unnamed_4

Genes (23): EIF2B5 BCAM ASMTL SRP19 RSPH1 KIF21A PDXDC1 TP53RK CTH VPS26A IDH1 ACAT2 ARFGEF2 MUC1 RAC1 SPAG1 GAMT DDX31 CCAR2 AHNAK GOLGA4 RTCB MPI
Column: 12864_2024_10510_MOESM4_ESM.xlsx-UF0_vs_OF0-Unnamed_3

Genes (28): EIF2B5 ARHGAP1 RAC1 MUC1 GAMT TP53RK PDXDC1 VPS26A MPI HDAC6 FAM114A1 RTCB SRP19 KIF21A AHNAK GOLGA4 DDX31 ACAT2 ARFGEF2 RIDA BCAM IDH1 WDFY4 SPAG1 CORO1A CTH RSPH1 ASMTL
Column: 12864_2024_10510_MOESM4_ESM.xlsx-UF0_vs_OF0-Unnamed_4

Genes (31): DPCD TPD52L2 RABL2B ANXA6 BCAM RSPH9 LRRFIP1 TP53RK COMMD9 DCTN1 EML2 USP14 DCPH1 FLII ARPC2 STUB1 GSTM3 PLCB3 AHNAK FAM120A PYCR3 LZTFL1 RANBP1 SEPTIN9 DDX31 AARS1 CLUH GLRX3 MUC1 RSPH1 CA2
Column: 12864_2024_10510_MOESM4_ESM.xlsx-UF50_vs_OF50-Unnamed_3

Genes (47): CA2 CLUH NUCLEOLIN MUC1 GSTM3 DERA CRYAB GSR FLII BCAM EIF2S3 ANXA6 RPS4X FAM120A SEPTIN9 ITIH2 DDX31 ARPC2 GC SERPINB5 EML2 AARS1 RSPH9 DCPH1 LZTFL1 DCTN1 MFGE8 PFKM PYCR3 AHNAK MAPRE3 GART PLCB3 USP14 TPD52L2 COMMD9 RABL2B CBR1 UAP1L1 TP53RK DPCD RANBP1 TTC21A LRRFIP1 STUB1 GLRX3 RSPH1
Column: 12864_2024_10510_MOESM4_ESM.xlsx-UF50_vs_OF50-Unnamed_4

Paper: PMC11167748
